Paper: PMC3605299
Source: Rummagene, which extracts columns of genes from supplementary tables. Genes are given as human symbols even where the study used another organism, and not in the table's order.

Column: 2045-8118-10-11.nxml--Others_name
Caption: In the medium from non-treated slices, we found only 2 cytokines: VEGF and metallopeptidase inhibitor-**1**  Role of cytokines in inflammation, angiogenesis and BBB permeabilityCXCL-1 or Gro-aCXCL-3 or Gro-gCXCL-2 or Gro-BCX3CL-1CD54CXCL10CXCL5CD62LCXCL9CCL3CCL20CCL5
Genes (8): CCL20, CCL3, CCL5, CXCL10, CXCL5, CXCL9, ICAM1, SELL
